Paper: PMC10948231
Gene lists read by software from the paper's tables and supplementary files (Rummagene). Names were converted to human gene symbols, whatever the organism studied; row order is not kept.

Column: PPAR2024-2271214.nxml-Table_2-Gene_name
Genes (9): AKT1 AKT2 AKT3 PIK3CA PIK3CB PIK3CD PIK3CG PPARG PTEN

Column: PPAR2024-2271214.nxml-Table_3-Unnamed_0; PPAR2024-2271214.nxml-Table_4-Unnamed_0
Genes (6): AKT1 AKT2 AKT3 PIK3CA PPARG PTEN
